Gene lists read by software from the paper's tables and supplementary files (Rummagene). Names were converted to human gene symbols, whatever the organism studied; row order is not kept.

Genes (6): PRM1 GAPDH PRM2 CBY2 SPACA9 ACTB
Column: fbioe-13-1581019.nxml-TABLE_2-Name_ID

Paper: PMC12122457
